Gene lists read by software from the paper's tables and supplementary files (Rummagene). Names were converted to human gene symbols, whatever the organism studied; row order is not kept.

Genes (466): ABHD18 ACLY ACTL6A ACTR10 ACTR1A ADSS2 AGAP4 AGO2 AGPAT5 AK2 AK6 ANKRD49 ANKRD52 APEX2 ARGLU1 ARMC5 ARMC7 ASH2L ATM ATP1A1 ATP5PB ATXN7L3 BABAM1 BARD1 BAZ2A BCS1L BPTF BRAP BRCA1 CAB39 CAD CCDC6 CCT2 CCT4 CDC16 CDC37 CDK10 CELF1 CENPS CHCHD1 CHCHD3 CHD8 CIAO2B CIRSR CKS1B CLASP2 CLPP CMPK1 CNOT10 CNOT9 COA5 COPE COXFA4 CSE1L CSNK2A1 CSRNP2 CTDNEP1 CTPS1 CTU1 CTU2 CUL3 CYCS DAZAP1 DCK DCTD DCTN6 DCTPP1 DDX21 DDX28 DDX39B DDX42 DENR DHRS1 DHRSX DHX15 DHX36 DIS3 DNA2 DNAJC13 DNAJC9 DNLZ DNMT1 DOLK DPH3 DPY30 DR1 DTL E2F3 E2F6 E2F7 EAF1 EIF2B2 EIF2B5 EIF2S3 EIF3C EIF3CL EIF3H EIF4E2 EIF4G1 EIF6 ELP3 EMSY EP400 EPC2 EPRS1 ERCC1 ERCC2 ERCC6 ERCC8 ETAA1 EXO1 EXOSC5 F8A3 FAAP100 FAAP24 FAM50A FANCA FANCB FANCC FANCD2 FANCE FANCF FANCI FANCL FBXO42 FBXW7 FCF1 FDX2 FDXR FIRRM FZR1 GATAD1 GATAD2A GCN1 GINS1 GNL3 GNPNAT1 GOLGA6L10 GOT2 GPI GPN2 GSPT1 GTPBP4 GUK1 H2AZ1 H3-3A H3C14 HAPSTR1 HARS2 HAUS5 HCFC1 HELQ HINFP HIRA HK2 HNRNPD HNRNPF HNRNPU HPRT1 HSPA5 HUWE1 HYOU1 ILF3 IMMP2L IMPDH2 ING3 INTS15 IPO9 ISCU IVNS1ABP KDM1A KHDRBS1 KIF21B KPNB1 KPTN L3MBTL3 LARP1 LIN28B LRR1 LRRC37A3 LSM10 LSM11 LTB4R LUC7L2 MAGOH MALSU1 MAU2 MCAT MCM4 MEAF6 MED18 MED27 MGA MMS22L MND1 MRE11 MRPL1 MRPL10 MRPL11 MRPL13 MRPL15 MRPL19 MRPL34 MRPL51 MRPS15 MRPS16 MRPS25 MSL3 MSTO1 MTBP MTIF3 MTO1 NBN NCBP1 NCBP2 NDOR1 NDUFAF3 NDUFB8 NDUFS1 NDUFS5 NDUFV1 NELFA NELFB NELFCD NMD3 NME2 NME6 NOC4L NOL9 NOP53 NOP56 NOSIP NSF NSMCE4A NTHL1 NUBP2 NUP160 NUP93 NUS1 NXT1 OPA3 ORC1 OTUB1 PAK1IP1 PAPOLG PARN PARP1 PAXIP1 PCYT2 PDCD5 PDRG1 PDS5A PELP1 PET117 PFDN5 PFDN6 PGAM1 PGLS PGS1 PHF12 PIAS4 PIH1D1 PISD PITRM1 PMAIP1 PNPT1 POLD2 POLR1D POLR3B POMP POU2F1 PPA1 PPIH PPP2R1A PPP4R2 PPP6C PRCC PRELID1 PRKRIP1 PRPF38A PRPF39 PRUNE1 PSMB2 PSMB4 PSMC1 PSMC2 PSMC3 PSMC6 PSMD11 PSMD12 PSMD13 PSMD14 PSMD2 PSMD3 PSMD4 PSMD6 PSMD7 PSMG3 PTAR1 PTCD1 PTPA PTPMT1 PWP2 RAB1A RAD18 RAD51B RAD51C RAD54L RANGAP1 RBBP4 RBM14 RBM3 RCC1L RFC1 RFC3 RFWD3 RHEB RHOA RHOT2 RIC8A RIF1 RMND1 RNASEH2A RNF138 RNF187 RNF4 RNH1 RPA3 RPE RPF2 RPL10A RPL15 RPL23 RPL23A RPL24 RPL27 RPL27A RPL32 RPL34 RPL37 RPL7 RPLP0 RPS11 RPS18 RPS21 RPS25 RPS26 RPS27 RPS6 RPS9 RPTOR RRS1 RSBN1L RTEL1 RUVBL1 SAMHD1 SAP18 SCAF1 SDE2 SEC13 SENP1 SETDB1 SHMT2 SIN3B SINHCAF SKIC8 SKP1 SKP2 SLC25A1 SLC29A1 SLC2A1 SLC35B1 SLX1A SMARCAL1 SMC3 SMC5 SMC6 SMG7 SNRNP200 SNRNP25 SNRNP40 SNRNP70 SNRPB2 SP2 SPIDR SRCAP SRP54 SRSF10 ST18 STAG2 STT3B SUZ12 SWSAP1 TADA2B TAF1B TARDBP TDP1 TEDC1 TFAM TFDP1 TFIP11 TGIF2 TGS1 TIAL1 TIMM22 TIMM23 TIMM44 TIPRL TK1 TMED2 TMEM70 TNRC6A TOE1 TOMM20 TOP2A TOPORS TP53RK TRIT1 TRRAP TUBB TUBGCP2 TUT1 TXN TYMS U2SURP UBA2 UBA3 UBE2K UBE2N UBE2T UBE3D UHRF1 UMPS UPF1 UPF2 URM1 UROS USP3 USP7 VARS2 VCP VDAC2 VKORC1L1 VPS29 WDR18 WDR4 WDR46 WDR74 WDR75 XAB2 XPNPEP3 XPO7 XRCC1 XRCC2 XRCC3 XRN1 YEATS4 YY1 ZFR ZNF165 ZNF217 ZNHIT1 ZNHIT3 ZPR1 ZSWIM7 ZUP1
Column: 44319_2025_385_MOESM2_ESM.xlsx-Clusters-Gene

Paper: PMC11933316
